Paper: PMC13658445
Source: Rummagene, which extracts columns of genes from supplementary tables. Genes are given as human symbols even where the study used another organism, and not in the table's order.

Column: Datasheet1.xlsx-S4_DEPs_157-Genes
Genes (146): ACACA, ACO1, ACY1, ADH1A, ADH1B, ADH4, ADH6, ADIPOQ, AFP, AIF1, ANXA4, AQR, B3GAT3, BBX, BMP1, BPTF, C9, C9orf78, CBX3, CCAR1, CCDC50, CD69, CDH23, CDH3, CDHR2, CEP41, CFHR4, CLPB, CSF1, CSRP3, DCD, DDX60, DHX36, DNAJB6, DNAJC9, ERFL, F13B, FAM162A, FAU, FBXO47, FCF1, FCHSD1, FGA, FGB, FGG, FGL1, FKBP4, FNBP1, FTCD, GAB1, GAL3ST4, GFPT1, GOLGA3, GPR37, GPS1, H1-2, HBD, HDDC3, HDGFL2, HERC1, HNRNPA1, HNRNPA3, HS3ST3A1, HTRA4, IDH3G, IGFBP1, ISG20, KIAA1143, KNTC1, KRT17, KRT77, KXD1, L2HGDH, LGALS9, LRSAM1, LRTM3, LY75, LYST, MCRIP1, MFGE8, MGAT2, MYCBP, MYD88, MYG1, MYO6, NAMPT, NEDD8, NPDC1, NUP43, NUSAP1, OARD1, PABPC3, PAIP2, PBRM1, PCYT2, PDZD8, PET117, PHRF1, PLAT, PLCXD2, PNOC, POLR2M, PPP2R1B, PRPF39, PRSS1, PTGR3, RAI14, RAI2, RALGAPA2, RASAL3, RB1CC1, RBM8A, RBMS1, RIPK3, ROBO4, RPL23A, RPL35, RPS6KA1, RRP12, RTF1, SCGB3A2, SCRIB, SFN, SFXN4, SMARCC2, SPESP1, SPTBN2, SRGAP2, SYNE1, SYNJ1, TBCE, TCF25, THG1L, THRAP3, TMBIM1, TRB, TREML2, TRNT1, TSPYL1, TXN2, UBL5, UBN1, UBQLN2, WARS2, WBP11, ZNF185

Column: Datasheet1.xlsx-S7_STRING-gene1
Genes (61): ADH1A, ADH1B, ADH4, ADIPOQ, AFP, AIF1, AQR, BPTF, C9, CBX3, CD69, CDH3, CLPB, CSF1, DDX60, DNAJB6, F13B, FCF1, FCHSD1, FGA, FGB, FGG, FNBP1, FTCD, GAL3ST4, GOLGA3, H1-2, HDDC3, HNRNPA1, HNRNPA3, HTRA4, IDH3G, IGFBP1, ISG20, KNTC1, KRT17, LY75, MFGE8, MYD88, MYO6, NAMPT, NEDD8, NUP43, PBRM1, PHRF1, PLAT, RASAL3, RB1CC1, RIPK3, RPL23A, RPL35, SCRIB, SFN, SMARCC2, SYNJ1, THG1L, THRAP3, TRNT1, UBL5, UBQLN2, WBP11

Column: Datasheet1.xlsx-S7_STRING-gene2
Genes (49): ACACA, ACO1, ADH1B, ADH4, ADH6, ADIPOQ, AFP, AIF1, ANXA4, BPTF, CBX3, CDH23, CFHR4, CLPB, DDX60, DHX36, F13B, FAU, FGA, FGB, FGG, FGL1, FNBP1, FTCD, GPS1, HDDC3, HNRNPA1, HNRNPA3, KRT17, LY75, MYD88, MYO6, NUSAP1, PBRM1, PRPF39, PRSS1, RBM8A, RPL23A, RPL35, RRP12, SFN, SRGAP2, TCF25, TREML2, TRNT1, UBL5, UBN1, UBQLN2, WBP11
